Source: Rummagene, which extracts columns of genes from supplementary tables. Genes are given as human symbols even where the study used another organism, and not in the table's order.

Genes (52): PLPP5, DTNA, CIMIP2C, TALDO1, ELFN2, PPP1R16B, SLC2A1, AHRR, THSD7A, ELMOD1, RIPOR3, AKR1C1, SLITRK6, NT5E, TXNRD1, CBR3, SLC7A11, GPX2, MAOB, CLDN10, ALDH3A1, CYP1B1, PLEKHF2, SRXN1, AKR1C2, EPB41L2, PHLDA1, CX3CL1, PHEX, MAP1B, GLI3, AKR1B1, FKBP11, PIR, CLIP4, CEACAM6, VPS13D, CYP1A1, STEAP4, SPP1, NQO1, PLK2, C3, CABYR, UCHL1, GAD1, HTATIP2, ME1, MUCL1, AKR1C3, TMEM200C, AKR1B10
Column: DataSheet1.pdf-0-Gene_Name

Genes (59): SPA17, MARF1, IDS, S100A10, PACSIN2, MT1F, MTHFD2, SYPL1, CCDC81, PROS1, G6PD, HGD, D2HGDH, CBR1, SHISA9, EGF, SLC29A1, TMEM45B, GPAT3, WFDC6, COA6, SIX3, TNNT3, IRF2BP2, PANK1, MMP12, CLEC5A, C2CD3, MEP1A, GSR, SEC14L3, POU2AF1, TLE1, ABHD2, NEK6, PGRMC1, KIF21A, ELL3, DEFB1, KLHDC7A, ITM2A, RABEP2, TLR5, YAP1, CEACAM5, CDKN1C, APPL2, MB, AADAT, DIO1, SFRP2, SCGB3A1, ADH7, CHST15, ABCB6, MSRB1, FTH1, LRRC31, CNGB1
Column: DataSheet1.pdf-1-FMO2

Genes (58): KLF13, FAM114A1, IL6ST, DNER, CCL2, TMEM178A, PRUNE2, PIP5K1B, ATP13A4, FBN1, USP13, SUSD4, GCLM, B3GNT6, TCF7L1, RIMKLA, ABL2, CD109, ARFGEF3, PLPP3, TPM2, CYBC1, CDON, FUBP1, GALNT6, SAA2, ZNF608, HMG20A, PPP1R3B, AGR2, NOL3, FHOD1, RNFT2, ZDHHC9, NXN, GMDS, MT1M, LHX6, EPAS1, MUC5AC, AFAP1L1, FMOD, PNP, FCER1A, CCDC184, PYCR1, SAA1, CREB3L4, THBS3, MUC12, CDK5RAP2, PER2, EFEMP1, ASCL3, TENM4, TXNDC16, NAV1, SHANK3
Column: DataSheet1.pdf-2-HRK

Genes (54): KCNH2, SLC7A2, HS3ST3A1, TENT5C, ZBTB44, MREG, CDC14B, FAH, MT1E, TRIM16, CDKN2A, DNAJC12, IL4R, RCOR3, CALCA, BCL2, CKAP4, IGSF6, AKAP12, TMCO4, ABCA13, BAGE4, ZNF467, SEMA5A, TFF1, SCD5, MUC5B, CYP2F1, CAPN13, TKT, DUOX2, CYP4F11, SULF1, MFSD2A, CBX7, PIEZO2, APELA, PRKAR2B, OSBPL6, NPAS3, MLKL, NAV3, NICOL1, MET, ADGRA3, USP51, ITGA2, KLHDC8A, ST6GALNAC1, KDELR3, MT1X, ANOS1, PCDH20, FOCAD
Column: DataSheet1.pdf-3-DLL1

Genes (56): HEG1, CD86, UGT1A4, PDE7A, KCNA1, JAKMIP3, NEURL1B, DPYSL3, NR0B1, TFPI2, RHOU, RHOBTB3, TIMP1, SLIT2, GPT2, GRM5, STEAP2, CYP4X1, H2BC12, ALAS1, PTGER4, UGT1A10, FGFR2, BCL2L14, UGT1A8, ITLN1, FAM107A, TXN, CA8, WFDC1, CROT, OBSCN, CCDC117, FGFR3, SRPX2, UGT1A1, FXYD2, GCOM1, ALDH1A3, CST6, HNRNPF, UGT1A6, ANGPT1, POLR2M, BPIFB2, MT1H, FLRT3, VCAN, HLF, CLDN1, SYTL5, DNAH5, PTPN3, SMARCA1, CPE, UGT1A9
Column: DataSheet1.pdf-4-TMEM150C

Genes (54): JPT1, FTL, GNAI1, GPR34, LAMB3, HIBADH, TRIB2, UGT1A5, TNKS2, FOXN1, ATP6V0A4, IRX5, ANXA3, APCDD1, SAA2-SAA4, ZNF540, KCNK6, FICD, SPAG9, CDC42EP5, SLC6A6, GALE, UGT1A7, ADCY2, CRLF1, RTN4RL1, UGT1A3, LYPLA1, MEGF6, ASPHD2, LTF, GULP1, PAPLN, ARHGAP29, TOPORS, SYTL4, LMO4, CABCOCO1, SLC30A1, MT1HL1, TFF3, ADAM28, SHMT1, CDR2, RHOV, SEC24D, SHROOM1, PCDH17, PSIP1, CYP4F3, LRRC10B, ATP12A, TMEM238L, SH3BGRL
Column: DataSheet1.pdf-5-MAP1A

Genes (50): GABPB1, DENND1C, THBS1, ADAMTS15, EME1, ZXDA, MRC1, DNAJC22, TIGAR, KLHL13, FCGR2B, POLA2, TEF, CYP4F2, AZGP1, SPATS2, WIPF3, TSC22D3, PTGFR, PARVB, HOOK1, GMPPA, ARHGEF19, ACER2, KATNB1, CTDSPL2, RARG, PEG10, RPGRIP1L, SDCBP2, MAGI2, KLHL6, FYB2, GALNT5, TMED3, PNRC2, FZD8, TMC7, FOXO3B, SLC16A4, SOCS6, DLGAP1, TMEM74B, CLEC10A, KCNE1, ATP6V1B1, SLCO4C1, HS6ST2, NEURL3, NRBP2
Column: DataSheet1.pdf-6-GCLC

Genes (55): SH3D19, BCL2A1, HSPA2, CGREF1, QPCT, INHBC, JAG1, SERPINB3, GMNN, SLC39A10, TMCC3, FGFBP1, CYP4Z1, BACE2, FBXL7, GALNT7, RAB27B, CHKA, GPX3, ZNF703, SLC39A8, RIMS1, MT1G, SPDEF, SNED1, PCSK6, SPRY2, SNRPF, LAMP3, DAB2, DEPTOR, FXYD6-FXYD2, TRAF5, MALL, ZBTB16, FCGBP, EMB, PDE7B, FAM3B, PGD, PFKFB3, ALDH7A1, EVC, BCAT1, EPHX2, PIP5K1A, NTN1, SLC19A2, AZU1, KDM3B, ENC1, MT2A, ABCC1, BICDL1, SLC7A5
Column: DataSheet1.pdf-7-TEAD1

Genes (50): MT3, SIDT2, GPRASP1, PKIB, CFAP161, VDR, SOX5, WNT2B, MIER3, FMO3, NANOS1, CDH11, SLC39A14, PAX1, SESN3, ZNF680, SCGB2A1, CENPC, S100P, FBXW10, IL33, NR4A3, F5, IZUMO4, CLDN8, SLC51A, SLC2A3, MYADM, FHAD1, HEPACAM2, MZB1, TRIM23, PLA2G4A, CASTOR1, BTG4, ALOX5, PTHLH, PNLDC1, PCDH7, CCND1, ARHGAP28, PRR4, PLA2G7, CPNE4, MYLK3, LYNX1, TMCO5A, CYSRT1, ZBTB1, C22orf42
Column: DataSheet1.pdf-8-IL1B

Genes (51): ST8SIA1, COL4A5, ATAD2B, EDARADD, IL19, KLF2, GABARAPL1, MIPOL1, SLAMF7, FAM110C, ATP8A1, EPHX3, TREM2, GGT7, SPRR3, ZNF585B, AJUBA, STAB1, GBP6, BCL11A, CREB3L1, IRX3, GMNC, ADM, IL5RA, ARHGAP33, CYP2A13, VEPH1, USP21, COL8A1, GLIS2, SELENBP1, RPRM, GLUD2, HSPB8, EFHD1, SKAP1, ACSL1, GOLGA8B, DNASE2B, BAALC, CA12, IL12A, ZNF416, TCN1, PHTF2, SNTB1, ZNF665, C1QTNF4, CD101, MOB1B
Column: DataSheet1.pdf-9-MCEMP1

Genes (48): TMEM65, BHLHA15, ZCCHC4, CYBRD1, GXYLT2, CDH12, HPGDS, COL9A2, CEP15, GPR155, EFNB2, SLCO3A1, SCG3, CLK4, SLC2A14, ISLR, IMPA2, FERMT1, ALOX15, WNK4, CPEB1, DEPP1, SERPINB4, SLC51B, TSPAN5, GRM1, ASCL2, EDEM3, ZNF837, TSPAN13, LCAT, PRSS12, CXCL14, GOLGA8A, CHPT1, SLC35F2, WNT9A, SAMD5, RIT1, DNASE1L3, CAVIN3, ANO4, TRPC1, GSTT2, FAM193B, ANO10, PIK3AP1, CACNB4
Column: DataSheet1.pdf-10-GAS6

Genes (47): DEGS2, TGFBI, RETN, SMIM10L2B, CPA3, CYBB, RBMS3, SRD5A2, KRT40, ST8SIA5, ADH6, ANKRD22, ACADM, POTEM, LPCAT2, RAP1GAP, SAA4, PLEKHG3, FRAS1, FCN1, CCR1, PALM, CD163, PTAFR, DACT2, OSM, VGLL3, COL5A2, PKP1, ANKRD20A1, CHAD, EVA1A, ITGAM, TRPV2, NECTIN3, APOBEC3B, FGFRL1, ZNF853, LHFPL2, FGR, BPIFA2, ALOX5AP, ADGRE2, FN1, GPR183, MICOS10-NBL1, PPM1L
Column: DataSheet1.pdf-11-LINC01006

Genes (51): FCMR, PIK3R1, NR2F1, ACP5, TMEM47, SAMSN1, WNT4, BANK1, UHRF1, ALKBH8, DCSTAMP, COL12A1, HDAC5, ST3GAL4, TMEM200B, MAFG, DHX38, PMEPA1, CYP2A7, C8orf76, BHMT2, FPR3, AGPAT4, SUMF2, CARD6, GABRE, GDF9, TLR8, FTO, ATF6B, FAM110B, RTKN, MYO15B, SPRR1B, SLC23A1, DOK1, PPARGC1A, PLAAT2, SCG2, CDH2, TNNI3, RBM20, RASSF10, DSPP, CD81, TESPA1, ITM2C, CSAD, GSTM1, SLC16A2, CWH43
Column: DataSheet1.pdf-12-PARM1

Genes (44): PDZK1IP1, RASAL1, ARHGAP31, EGFR, RNASE6, RNF175, MMP9, GSTM2, DOCK8, MAGED4, FOXA3, CYTIP, GTF2IRD2B, PLD4, RHOBTB2, MATN2, MFAP2, PI3, SECTM1, STT3A, LYPD6, LY96, SLC6A13, VSIG2, SPRY1, SEMA5B, DNAJC17, THSD4, FOS, S1PR5, KAZALD1, TFEB, PRKG1, PLAUR, SCML1, LAG3, VMO1, CLCF1, VSIG4, ADAMTS8, FJX1, NOVA1, MSX1, CD163L1
Column: DataSheet1.pdf-13-MANSC1

Genes (53): AOC1, SMIM10L2A, RAB5B, GEM, MTUS2, COCH, LRP1, BACH2, TNFRSF25, IL1RN, CD53, ACP3, ATP6V0D2, ZNF649, TMOD2, GPRASP3, HSPB1, CNTD1, SCNN1G, MEIS3, CSGALNACT1, ZNF251, NBL1, ITGAX, TBX6, ITPRIPL1, POU5F1B, ZNF821, NPDC1, FSCN1, NTN5, SAMD1, AMDHD2, FXYD1, CATSPERB, PMP22, TMEM200A, SMIM1, HS3ST3B1, HEYL, DOP1B, WTIP, CDH3, CPVL, CHSY3, CIC, ATP10B, ZNF527, SORCS1, CFD, PER3, DLK2, FUT3
Column: DataSheet1.pdf-14-MAGED4B

Genes (52): FCGR2A, LEPR, ANXA8L1, COLEC12, PYGO1, DQX1, SIGLEC11, REEP1, PHYHIPL, BRSK2, MCC, NTF3, IKZF3, TSHB, DCAKD, COXFA4L3, MEF2C, BAIAP3, BCL2L15, ATAD2, FGFBP2, UMODL1, KIR2DL3, VEGFD, ZIK1, CEACAM19, PDE8B, TRIM7, GHR, ELF5, VANGL2, TUBB6, IER2, KRT6A, CFAP20DC, HSD17B2, PHLDA2, STATH, ANXA8, MCOLN2, CFB, CKB, PANX3, ZC4H2, TEX22, KCNJ1, C16orf54, CCL7, PLAG1, CCL17, PAQR5, TIMP3
Column: DataSheet1.pdf-15-WDR72

Genes (45): CCRL2, NLRP12, ANHX, CARF, UFSP1, EHBP1L1, FAM186A, FIGN, IRF8, SLC13A2, BTG2, SERPINA6, EPHB1, SERPINB9, XXYLT1, ALDH4A1, KCNH8, GLS2, FHL1, JAK2, POU5F1, CASQ2, CLDN16, SPMIP8, SYT4, SFN, SULT2B1, FAM153A, OR10J1, CAVIN1, TMPRSS11E, DNAJC6, IFITM3, COL4A6, FBP1, NCF1, PIK3R2, CTHRC1, ZFP2, SCEL, ZNF76, CEL, HSF1, BIRC3, MPEG1
Column: DataSheet1.pdf-16-CHCHD10

Genes (46): C4orf17, TM4SF1, NTS, REG3G, LRP4, RGN, CACNA2D3, MST1, EIF5A, NRCAM, CHRNA9, HLA-DQB2, BCAM, CA14, BTBD19, ZGLP1, AAAS, STAP1, POLD1, CD83, CDH10, TFEC, PTPRH, MSMB, SLAMF8, GTF2A1L, PRKCB, NINJ1, CIMIP2A, TAS2R1, CPNE9, HLA-DOB, SGTB, TTPA, LRP2, WAS, EXD1, APBA2, ZFPM2, SRGN, P3H3, SYT8, ZNF619, TMEM45A, CORO1C, SERPINB10
Column: DataSheet1.pdf-17-PATL2

Genes (48): PDGFD, TMEM117, IFI30, ZNF154, BMP4, CLCNKA, TMEM25, AKAP4, TBXAS1, MS4A4A, SCD, SLC28A3, FST, JAML, PCDH8, SPRR1A, FRRS1, NCAPG, RPL39L, BTK, ORM2, TTC34, DPP10, SLC6A20, TNFAIP2, RUSC2, PFKFB4, DPY19L2, ADGRE5, STAC, PTPRD, LONRF2, SNAI2, UBD, RNASE2, NOC4L, POLQ, TMEM273, MMP10, PXDN, MPPED2, HDAC7, IL31RA, BIRC7, GOLT1A, PIRT, SLC34A2, LIPF
Column: DataSheet1.pdf-18-CXCL8

Genes (43): TP63, LRRN3, DOC2A, ZNF549, CLEC7A, PLAT, PROK2, SPATA45, SHCBP1, GUCY2F, HES6, PTGS2, HELLS, NR1I3, TMEM221, TM6SF1, CD44, SHF, NLRP3, TRAIP, CNTFR, SH2D1A, STON1-GTF2A1L, A2M, FAM178B, LILRB2, GPR153, CD52, NCKAP5, SLC44A5, FGF13, SCG5, ADRA2A, SOWAHA, NAB2, MTTP, SLA, ITGA5, PLG, GPR65, FUT1, DMBT1, DUOXA2
Column: DataSheet1.pdf-19-FAM153C

Genes (44): MISFA, PDXP, PJVK, LY86, INHBA, SEMA3E, ACSM3, TSHR, ZNF684, ACAP3, DRD1, ADH1C, TRIM72, GFRA3, TNFSF4, CNTN4, ERMAP, DPF1, EVI2A, PLPPR1, HYAL1, CHP2, FLT3LG, TNS4, FGF20, FHOD3, ITK, NFKBIL1, PRX, SGCE, GALNT15, ASPM, PDYN, PPARG, PNMA2, KDR, SIAH3, FAHD2B, PITX1, MYOZ3, TFAP4, FCER1G, EREG, TRPC6
Column: DataSheet1.pdf-20-LOC107985971

Genes (44): CASP5, GYPC, CD200R1, CD14, ASIC2, UGT2B28, S1PR4, CLEC18C, RAC2, LILRB3, SPATA31A7, MS4A14, ZNF366, BLK, CLEC18A, MROH7, CSF1R, FBXO17, OSGIN1, KIF12, CMKLR2, SPATA31A5, MYOM2, HOPX, IP6K3, KRT12, SPATA31A3, FOXI1, PSG7, HSD17B3, LMTK1, SULT1E1, LAPTM5, EPHA4, SPATA31A1, SPATA31A6, LENG8, EXO1, GAPDHS, CILP, OR51E1, PPP4R4, SERPINE1, AMELY
Column: DataSheet1.pdf-21-LINC00964

Genes (42): SLC26A9, PCDHB6, FAT2, CASKIN2, CD1A, PF4, KCNN3, IFI6, ENAM, C2CD4A, EID3, LY6G6F, TLR6, TAFA2, CDKAL1, ARHGAP20, MT-CO3, SFTPA2, ENG, SFTPA1, IGK, CSF2RB, CLEC4A, LPAR5, THEMIS2, DUSP1, GPR82, CSTA, EPHA7, LY6G6D, NKX2-8, WFDC12, ARHGEF33, FZD9, COX6A2, HSD17B6, SLITRK5, BICC1, UPK1B, TOP3B, GCSAML, CEMP1
Column: DataSheet1.pdf-22-CYP3A5

Genes (40): CCNJL, SERPINH1, PGLYRP4, PCSK1N, FERMT3, NEIL2, SSC5D, AQP10, C1orf162, CYP11A1, STMN2, C3AR1, GMFG, ANO1, NPIPB8, TIFAB, IGFBP4, CYS1, SIX2, ECHDC3, STPG4, DDC, OR8D2, TLR7, MYC, ALAS2, FAM24B, CELA1, HTR2B, TENT5B, GPR146, DHRS2, PGBDF, ID1, NXPH3, ZNF711, C14orf132, TGIF2LY, DNASE1L2, GPR143
Column: DataSheet1.pdf-23-LINC00113

Genes (42): ABHD8, SMOC1, NT5M, GDF15, KRT13, GAS1, SERPINA2, RTKN2, LY6E, EDNRA, GPNMB, PPM1J, CREG2, GCNT3, CYP27B1, FSTL3, DCAF12L2, LRRC75A, ZNF835, EVC2, MSR1, ABCD2, FSHR, FGL2, PRG3, GZMB, HBA2, TMEM72, ALKAL2, PRR23E, TIMD4, PKIA, ERAP2, HBA1, DUSP2, CTCFL, PSD2, SLC35F1, ACTA1, CRACD, HTR1F, SNORC
Column: DataSheet1.pdf-24-LINC00528

Genes (41): INSL4, SERPINA1, LAIR1, CLCA4, MAGEA6, GAPT, PDE10A, DNM1, LRRTM1, ERP27, APBB1IP, HOXA1, SHISA7, ASRGL1, NLRC4, PTN, DPP4, HK3, ADORA3, CHGA, HRH4, OR2W1, CA2, NPVF, LHB, ABTB3, NOL4, CLIC2, IL4, CCDC141, LOXL3, OXER1, C1QA, LRRC66, CAMP, SEPTIN4, OR51B6, CACNG4, DOCK2, PGLYRP3, SLC22A3
Column: DataSheet1.pdf-25-LOC646626

Genes (38): LOXHD1, CD72, AURKC, RAB4A, REN, CENPT, TAS2R40, SYT2, SAGE1, GPR83, ISL1, MILR1, ZSCAN4, EPO, SLC17A6, C5AR2, HMGCS2, P2RY14, CA10, MAS1, USP44, CRTAM, APOA4, SPINK1, PLIN1, PRAC1, COX7B2, CD300LF, OR13C4, OLR1, RUBCNL, CLUL1, NR1I2, EEF1A2, ZPLD1, PIWIL1, SHROOM4, NAPSA
Column: DataSheet1.pdf-26-KRT15

Genes (34): TCEAL2, EVI2B, HBB, TPSB2, CABS1, MGAT4D, TDRD12, GRP, HFM1, IL1R2, KRTAP3-2, KIR2DL1, ADGRF5, FPR1, SSMEM1, EZHIP, POU4F3, NOS3, CLSTN3, COL6A5, AGER, HMGB4, CCL22, SERPINB2, ARL5C, MS4A2, NDNF, RAX2, MFAP4, B3GALT5, EHMT1, CLMP, ADGRE1, SYNDIG1
Column: DataSheet1.pdf-27-OLFM2

Genes (42): CTSW, KIF21B, TAAR2, ADRB3, NOS2, SP6, TPH2, MMP7, ANKRD36C, PHACTR3, AVPR1A, CT55, MRGPRF, PTPRCAP, SPTA1, TAF1L, TRMT2A, MMRN1, TPSAB1, TDRD5, TNIP3, NWD2, SFTPC, CCL20, PCNX3, PITX2, CLVS1, HCK, KIF15, ZNF831, PMEL, CCDC9B, DMP1, SRPX, RFLNA, TSSK3, TPRG1, KRT5, KIAA1586, PP2D1, C8A, SNX31
Column: DataSheet1.pdf-28-LOC101929154

Paper: PMC11919834
